Paper: PMC1637111
Source: Rummagene, which extracts columns of genes from supplementary tables. Genes are given as human symbols even where the study used another organism, and not in the table's order.

Column: 1471-2164-7-286.nxml--Name
Caption: lists of genes whose association with AD could be further rationalized (Tables 5 and **6**)  A short list of up regulated genes and supporting evidence for their involvement in ADCLUGFAPCPDYRK1AFKBP1AFTLM6PRMAP2MBPMT1FRPL23RPS27VDAC2YWHAEAGTSTXBP1KNS2C21orf33FKBP2FREQGRM3NPTX1PDE8AAHCTF1APRINCENTG2LMNAPLRG1PREPLRPS20SAFBSPTBN2SRGAP2USP10ARHGAP1DRD1IPMARK2SCARB2SEPT6SKP1A
Genes (40): ARHGAP1, LMNA, CLU, SEPTIN6, NCS1, AGAP1, MBP, M6PR, VDAC2, FKBP1A, SCARB2, GRM3, SRGAP2, YWHAE, GATD3, USP10, CALY, FTL, KLC1, SAFB, PDS5B, GFAP, PREPL, CP, RPL23, NPTX1, MAP2, PDE8A, RPS27, DYRK1A, RPS20, SKP1, PLRG1, FKBP2, MT1F, AHCTF1, SPTBN2, AGT, MARK2, STXBP1
